Paper: PMC8567453
Source: Rummagene, which extracts columns of genes from supplementary tables. Genes are given as human symbols even where the study used another organism, and not in the table's order.

Column: WJSC-13-1394.nxml--Unnamed_1
Caption: cell markers. The most important spliced variants of CSCs markers are CD44s, CD44v, and α6Bβ**1**  Genes that undergo splicing events in stem cells and stem-like cancer cellsIGF1ENSG00000204531ENSG00000173933ENSG00000088305ENSG00000112715ENSG00000075388ENSG00000163932ENSG00000028277ENSG00000239306ENSG00000159216ENSG00000112531ENSG00000117569ENSG00000114861NUMBENSG00000133703ENSG00000141736ENSG00000026508ENSG00000091409ENSG00000136068ENSG00000133083ENSG00000165092
Genes (19): ALDH1A1 CD44 DCLK1 DNMT3B ERBB2 FGF4 FLNB FOXP1 ITGA6 KRAS POU2F2 POU5F1 PRKCD PTBP2 QKI RBM14 RBM4 RUNX1 VEGFA
